Source: Rummagene, which extracts columns of genes from supplementary tables. Genes are given as human symbols even where the study used another organism, and not in the table's order.

Genes (35): LSAMP F13A1 FNDC3A STAT1 RGL1 CXCL10 PPARG ITGAX SLC16A10 CD163 AP2A2 SLC39A8 PID1 PDK4 ZNF331 MS4A6A HSP90AA1 SLC9A9 RBPJ PDE4B INHBA SDC2 HSPH1 HSPD1 NAMPT MAMLD1 MT2A TFRC OLR1 PLTP ATP1B3 CXCL9 CMKLR1 ATP13A3 CD83
Column: pnas.2216458120.sd01.xlsx-Fig_8E-H-Unnamed_7; pnas.2216458120.sd01.xlsx-Fig_8E-H-Unnamed_16
Caption: Dataset S01 (XLSX)  Click here for additional data file

Genes (37): HSPD1 FMNL2 ZDHHC20 PAG1 GBP1 PDE4B DNAJB1 CD163 MXD1 TNFRSF1B CMKLR1 CD74 NAMPT JARID2 FMN1 SIGLEC1 PDGFC ME1 FYN RGL1 HSPH1 HIF1A FPR3 CD38 SLC2A3 ACSL4 ATP13A3 SLC1A3 AGFG1 STAT1 SDC3 VCAN HSP90AA1 KCTD12 CYTIP ADAMTS2 GPCPD1
Column: pnas.2216458120.sd01.xlsx-Fig_8E-H-Unnamed_25
Caption: Dataset S01 (XLSX)  Click here for additional data file

Paper: PMC9934297
